Paper: PMC9099194
Source: Rummagene, which extracts columns of genes from supplementary tables. Genes are given as human symbols even where the study used another organism, and not in the table's order.

Column: WJG-28-1781.nxml--Unnamed_0
Caption: was used to analyze the effect of FOXQ1 on EGF/PDGF signaling-related gene expression (Table **2**)  List of up- and down-regulated genes between DLDL-shFOXQ1 and DLD1-shControl with a fold-change ≥ 2.0 or ≤ -2.0 by using epidermal growth factor/platelet-derived growth factor SuperArrayPLATCOL1A1ELK1BCAR1PIK3R2NCK2JUNEGR1LTAPDGFBSTAT3HB-EGFFN1FASLGHRASMAP2K1AKT3FOS
Genes (17): COL1A1, JUN, BCAR1, EGR1, MAP2K1, HRAS, PDGFB, FOS, PIK3R2, LTA, PLAT, ELK1, AKT3, NCK2, STAT3, FASLG, FN1
